Paper: PMC10913594
Gene lists read by software from the paper's tables and supplementary files (Rummagene). Names were converted to human gene symbols, whatever the organism studied; row order is not kept.

Column: fpubh-12-1328089.nxml-Table_1-Gene_symbol
Genes (7): CCL2, CXCL8, IL1B, IL6, LIF, MMP9, PTGS2

Column: Data_Sheet_1.docx-4-Gene_symbol
Genes (20): AREG, CCL2, CDKN1A, CXCL1, CXCL2, CXCL8, IL1B, IL6, LIF, MMP1, MMP3, MMP9, NR4A2, NR4A3, PTGS2, S100A8, S100A9, SOD2, TIMP1, TNFAIP6
